Paper: PMC12823911
Source: Rummagene, which extracts columns of genes from supplementary tables. Genes are given as human symbols even where the study used another organism, and not in the table's order.

Column: frai-08-1660388.nxml-Table_1-Subject
Genes (12): RPS21, RPS16, RPS18, RPS13, RPS23, RPS19, RPS28, RPS24, RPS25, RPS17, RPS15, RPS27
